Paper: PMC6600551
Gene lists read by software from the paper's tables and supplementary files (Rummagene). Names were converted to human gene symbols, whatever the organism studied; row order is not kept.

Column: ijms-20-02837.nxml--Gene_targets
Caption: In **Table 4**  Deregulated miRNA in preeclampsiaSMAD2SMAD factorsPTPN2HLA-GVEGFETS-1
Genes (5): ETS1, HLA-G, VEGFA, SMAD2, PTPN2
